Paper: PMC9332695
Source: Rummagene, which extracts columns of genes from supplementary tables. Genes are given as human symbols even where the study used another organism, and not in the table's order.

Column: jcm-11-04313.nxml--Disease
Caption: experienced a myocarditis-like episode. A summary of the 31 selected studies is reported in **Table 1**  Studies included in the systematic reviewDSPPLNPKP2FLNCDESDSP, DSP + DSG2, LMNADSP, DSP + MYBPC3DSP + DystrophinDSG2DSP,DSP + JUP
Genes (6): DES, DSG2, DSP, FLNC, PKP2, PLN
